Paper: PMC12436243
Gene lists read by software from the paper's tables and supplementary files (Rummagene). Names were converted to human gene symbols, whatever the organism studied; row order is not kept.

Column: 12672_2025_Article_3511.nxml-Table_1-Gene
Genes (5): ZIC1, ZIC2, ZIC3, ZIC4, ZIC5
